Paper: PMC10603846
Gene lists read by software from the paper's tables and supplementary files (Rummagene). Names were converted to human gene symbols, whatever the organism studied; row order is not kept.

Column: antibiotics-12-01476.nxml--N
Caption: **Table 2**  Knowledge of respondents regarding antibioticsK1K2K3K4K5K6K7K8K9K10K11K12
Genes (7): KRT1, KRT10, KRT3, KRT4, KRT5, KRT7, KRT9
